Paper: PMC5983944
Source: Rummagene, which extracts columns of genes from supplementary tables. Genes are given as human symbols even where the study used another organism, and not in the table's order.

Column: mmr-17-06-7585.nxml--Name
Caption: Germany. All reactions were measured in triplicate. The primers used for RT-qPCR were in **Table I**  List of primers used for reverse transcription-quantitative polymerase chain reactionISG20IFITM1HLA-FIRF1USP18IFI44LGBP1IFI35IFI27IFI6ACTB
Genes (11): ACTB, GBP1, HLA-F, IFI27, IFI35, IFI44L, IFI6, IFITM1, IRF1, ISG20, USP18
